Paper: PMC11912416
Source: Rummagene, which extracts columns of genes from supplementary tables. Genes are given as human symbols even where the study used another organism, and not in the table's order.

Column: NIHMS2064610-supplement-Supplementary_Material.pdf-0-Unnamed_0
Genes (11): CDH1 COL4A5 EMCN GAPDH HNF4A MCAM NPHS1 NRP1 PECAM1 PODXL REN

Column: NIHMS2064610-supplement-Supplementary_Material.pdf-2-Gene
Genes (15): CASP3 EFNB2 EPHB4 ETV2 GATA3 HAVCR1 KDR LRP2 MCAM NPHS1 PDGFRB PECAM1 REN SLC12A1 WT1
